Paper: PMC6266939
Gene lists read by software from the paper's tables and supplementary files (Rummagene). Names were converted to human gene symbols, whatever the organism studied; row order is not kept.

Column: cancers-10-00422.nxml--Target
Caption: ISIS 5132 is an antisense oligonucleotide designed to hybridize to c-Raf mRNA (**Table 2**)  Agents targeting the Hippo pathway in breast cancerRafF-actinROCKHMG-CoAPLDILKYesPKCCDK1BRD4AMPKYAPAMOTVEGFR & PDGFR
Genes (8): AMOT, BRD4, CDK1, GPLD1, ILK, PRRT2, YAP1, YES1
